Source: Rummagene, which extracts columns of genes from supplementary tables. Genes are given as human symbols even where the study used another organism, and not in the table's order.

Genes (24): SFRP1, KCNJ13, CDKN1C, EXPH5, PPL, CLIC6, ISLR, SVEP1, GUCY1A1, CLDN2, CDR2, NRG3, SH3PXD2B, ITPRIPL1, CPED1, TEX15, KCNIP1, SHOX2, FBXW11, AEBP1, UBTD2, TMEM72, VAT1L, PLEKHG5
Column: pone.0203566.s006.xlsx-supplementary_table_6-S6_Table_genes_with_both_significant_change_in_methylation_and_expression
Caption: Table. A set of 24 genes was both significantly modified in expression and methylation (**S6 Table**)  Genes with both significant change in methylation and expression.(XLSX)  Click here for additional data file

Genes (120): MYADM, HLA-A, RPRD1B, TEX15, DDIT4L, PHYHIP, ADAM11, KCNJ13, KL, GAL3ST4, DSCAML1, CPED1, FBN1, CDKN1C, MEX3B, PRKCG, PARD6G, PHLDA3, GRIN2C, IPCEF1, RPL30, CBLN2, GPR27, CLIC6, FOXD1, CDH7, FGL2, E2F3, CAVIN2, CCDC117, SVEP1, GPR34, COL6A2, HTR2C, SH3PXD2B, CLPTM1L, EXPH5, SHISA7, NRG3, ITPRIPL1, FRMD4B, KCNIP1, PDGFB, SFRP1, SLC16A14, ANGPTL2, SEMA3F, MEGF10, PTK2B, DKK2, TAFA2, ANGPT2, CLDN2, ARL4A, NET1, SALL2, MMP14, SLIT1, SHOX2, LRRTM1, CAMK2N1, PPL, MFRP, GRINA, PLEKHG5, MAP3K6, GUCY1A1, AEBP1, PCDHGA6, SYNPO2, VAT1L, OPRK1, IL16, SLC13A3, COL6A1, PEX14, WFIKKN2, AK1, XKR8, CH25H, UBTD2, BHLHE23, ZIC1, ATP6V0A2, SULF1, PENK, TMEM72, COLEC12, GFRA2, SMPDL3B, PTPRU, LACTB, CD163, CFAP184, FBXW11, CDHR2, ITPR3, FHOD3, WNT9B, CDR2, IL1R1, CHRD, LRRC10B, NDST1, MAN2A2, LRRC32, SOWAHC, DCAKD, RGS16, SLC17A6, NFIL3, MAS1, ISLR, LRRC75A, ARMCX5, SEMA5A, DSE, CAMTA2, TMEM119, FMOD
Column: pone.0203566.s001.xlsx-Supplementary_table_1-S1_Table_genes_with_significant_differential_methylation
Caption: rats (201 genes with down-regulated methylation and 172 genes with significant up-regulated methylation; p-value<0.05, **S1 Table**)  Genes with significant differential methylation.(XLSX)  Click here for additional data file

Genes (382): NET1, ADRA1B, CLDN2, PBX2, MMP2, RBM47, GRHL1, SLC13A4, ESCO1, AKR1C1, XRCC1, GFRA2, COLEC12, CACNA1H, IGSF21, PKP4, WNT6, RBP1, SLC22A6, VIM, CYP2J2, SLC17A6, PLCB4, SYT9, ITPRIPL1, OLFML3, MYCL, ABCA4, CASP8, ALG1, SETDB1, BGN, GPX1, SLC16A12, NTS, KCNE2, ARHGAP39, GJB2, STAB1, TBKBP1, HS3ST5, NRCAM, FYB2, CFAP263, FLNA, MX1, CDKN1C, CLEC18B, SLC16A8, CALR, TP53INP2, IL16, VWF, ZNF655, MAP4K4, BIN2, IGSF11, TACC2, ZCCHC7, FBN1, E2F1, COX8A, MAP4, SEMA3F, GALNT16, FOXP2, TENT5A, DKK2, PCOLCE2, DSE, KCNJ13, ANXA2, CYB561, PTGDS, INMT, NDST1, DGLUCY, SNCA, C16orf89, FCGRT, OSBPL5, ADIPOQ, HSP90B1, IGFBP6, RGS14, PABPC3, PLAGL1, GUCY1A1, PPL, SCUBE1, MAPK4, TES, RASSF5, SPHK1, DOCK9, SCARA5, NSMF, DBN1, SVEP1, MAP7, B3GAT2, SLC4A5, MEX3B, CDH3, CHGB, BHMT, CABP7, CDR2, ABI1, TIMM8A, LFNG, NANOS1, MYO5C, CPSF7, RBP4, NGDN, NEUROD1, PRKG2, RNF5, NEFL, EFHC1, ZIC1, COL1A1, PENK, VAT1L, EPOP, TPBG, SPINT2, CA13, STARD8, SYNPO2, PRKCD, SEMA3A, BSPRY, LRG1, HLA-DRA, IFT140, TIMP3, COL13A1, ADAM19, UBTD2, GNL2, ARHGAP21, COL6A2, TCERG1L, WASF1, WIPF3, TEC, BHLHE22, DPF1, LMO7, MGRN1, TMEM119, AQP1, SLC6A13, MGMT, PTGFR, CD4, BMP7, S1PR5, SLC4A2, FADS6, ATP11C, FBXW11, CTSC, ELN, HFE, GLB1, IDI1, COTL1, GARNL3, ANGPT2, SLC19A2, CHRNB3, PPP1R3B, LGALS3BP, SLC12A4, BHMT2, CLSTN2, FGF1, CPLX2, SLC1A2, GDF7, CLIC6, NRG3, MDFIC, CLEC3A, ESYT3, ASGR1, SCUBE3, DDAH1, KCNF1, DAGLA, RIMS3, SERTAD4, PLEKHG5, LDB3, PHLDA3, PARD6G, RANBP17, SERPING1, DDN, RFT1, MAP3K19, C7, HTR2C, PTPRE, FBLN1, SLC12A7, EYA2, OLFM2, TRPV4, PDK4, SALL2, FLT1, F13A1, TRAK2, TEX15, KIF13B, TACR3, PTGS2, TC2N, HSP90AB1, NEU2, PPP1R26, PKDCC, CCDC117, NUDT4B, CD200R1L, CADPS2, C8orf76, SULF1, HSPB1, SLC9A2, EXPH5, IMPA2, CDKN1A, WDR70, CRABP2, MFRP, CBLN2, ZIC2, PEAR1, WFDC2, WFIKKN2, STK10, IQSEC3, ZC3H7A, CD74, ISLR, CALM3, TAGLN, CCL19, ERICH5, SLC2A12, MGP, MEST, PCDH11Y, PRR32, SERINC5, LOXL1, DGAT2, PADI2, IRF3, ASAP2, EMILIN2, ZNF750, HCAR1, KLF3, PLA2G5, RBP2, BMP6, COCH, PRRT1, HTR2A, BMPER, RSRC2, PITPNM3, FGL2, DHDH, CPNE9, CRACDL, SHOX2, LCAT, PTK2B, FKBP5, MYBL2, MOSPD2, RAB3B, DRD2, LAMA1, MPZL2, KCNIP1, KCNJ2, TEKT1, CLTRN, STEAP2, BID, ACE, PPM1J, MYO1B, SMPD2, BICC1, CP, SERPINF1, SOSTDC1, ADAM17, GJA5, SLC13A3, HDGF, SLC6A20, CPZ, TMEM72, SFRP1, DPP10, IGF2, NUDT7, CA14, PON1, RYR1, VIP, OXSR1, THBS3, ANKDD1A, ABI3BP, SOD3, ARL4A, TMEM252, KCNT1, THBS2, DBNDD1, CUX2, CPED1, GPBP1L1, PIGY, SCGB1C2, ANGPTL2, GALNT18, MUSTN1, AEBP1, IL1R1, KLHL1, DPP4, SH3PXD2B, PCOLCE, C1QTNF4, BAIAP2L1, HS3ST2, CAVIN3, GNE, EPHA8, SERPINE1, FMOD, F5, RNF112, CAMK2B, FOLR1, EMP2, NT5DC2, C1QTNF3, IGFBP2, MSX1, ZFAND2B, CFAP300, PLIN3, IGFBPL1, COL3A1, INVS, SSTR3, SCPEP1, GPR153, BDH2, GRB14, TTR, RSAD2, HSD17B11, RPRML, FABP7, MDK, KL, PRRX2, CFAP126
Column: pone.0203566.s005.xlsx-supplementary_table_5-S5_Table_genes_with_differential_expression
Caption: 13,114 genes, where 383 genes were identified with significant differential expression (p-value < 0.01) (**S5 Table**)  Genes with differential expression.(XLSX)  Click here for additional data file

Paper: PMC6336335
